Paper: PMC8092437
Gene lists read by software from the paper's tables and supplementary files (Rummagene). Names were converted to human gene symbols, whatever the organism studied; row order is not kept.

Column: fonc-11-625452.nxml--Gene
Caption: performed the robust likelihood-based survival analysis using the R package rbsurv. As shown in **Table 3**  Prognosis related genes signature screened using forward selection in the training set (n = 408)TGFBITFF3IGFBP3FUT8SLC25A13COL5A1CHST1VCANANGALDH9A1GYS2AK4PYGBGNESTMN1AURKADEPDC1HMMRKIF20ACDK1PAXIP1PPFIA4CENPAKDELR3FBP2ABCB6
Genes (26): ABCB6 AK4 ALDH9A1 ANG AURKA CDK1 CENPA CHST1 COL5A1 DEPDC1 FBP2 FUT8 GNE GYS2 HMMR IGFBP3 KDELR3 KIF20A PAXIP1 PPFIA4 PYGB SLC25A13 STMN1 TFF3 TGFBI VCAN
